Gene lists read by software from the paper's tables and supplementary files (Rummagene). Names were converted to human gene symbols, whatever the organism studied; row order is not kept.

Genes (11): TIMP2, MMP2, MFN2, SOD1, MFN1, OPA1, HSPA1A, HSPD1, MMP9, SOD2, TIMP1
Column: 41598_2021_Article_83563.nxml--Gene
Caption: HTR8/SVneo cells treated with **2**  Antibodies used for western blot4-HNECSMMP-2MMP-9OXPHOSTIMP-1TIMP-2

Paper: PMC7889882
